Source: Rummagene, which extracts columns of genes from supplementary tables. Genes are given as human symbols even where the study used another organism, and not in the table's order.

Genes (19): ACSL1, AKAP7, APOBEC3A, ARG1, CA4, CCR7, CRISPLD2, FCGR3B, FOLR3, IQGAP1, LY96, MMP9, OLFM4, ORM1, PADI4, PDK4, RGS2, S100A12, VCAN
Column: etm-15-02-1520.nxml--DEG
Caption: were identified in ischemic stroke, of which 19 were upregulated and one was downregulated (**Table I**)  Twenty DEGs identified in the ischemic strokeUpregulatedRGS2PDK4ARG1IQGAP1CRISPLD2PADI4MMP9CSPG2CA4S100A12ACSL1FOLR3AKAP7LY96ORM1FCGR3BAPOBEC3AOLFM4FTHL3DownregulatedCCR7

Paper: PMC5776172
